Paper: PMC13403380
Source: Rummagene, which extracts columns of genes from supplementary tables. Genes are given as human symbols even where the study used another organism, and not in the table's order.

Column: ADVS-9999-e22741-s001.docx-1-Table_S2_Sequences_for_qPCR_1; ADVS-13-e22741-s002.docx-1-Table_S2_Sequences_for_qPCR_1
Genes (10): GAPDH MMP13 IL6 MMP7 MRC1 CD86 MFAP2 MMP9 FBN1 IL10
